Paper: PMC12859963
Source: Rummagene, which extracts columns of genes from supplementary tables. Genes are given as human symbols even where the study used another organism, and not in the table's order.

Column: 12903_2025_Article_7576.nxml-Table_1-Proteins
Genes (12): CCL17, CCL2, CXCL10, CXCL5, EPO, FLT3LG, IL15, IL18, MIF, TNFSF10, TPO, TSLP
